Paper: PMC13626833
Gene lists read by software from the paper's tables and supplementary files (Rummagene). Names were converted to human gene symbols, whatever the organism studied; row order is not kept.

Column: jci-136-199140-s271.xlsx-Fig_3E-Unnamed_0
Genes (8): TSLP TNFSF12 TNFRSF1A IFNL1 SPP1 TNFSF13B IFNL2 IL2
